Paper: PMC10804485
Gene lists read by software from the paper's tables and supplementary files (Rummagene). Names were converted to human gene symbols, whatever the organism studied; row order is not kept.

Column: 13046_2023_2940_MOESM2_ESM.xlsx-Table_S2-Table_S2_The_RNA-seq_analysis_of_mRNA_between_sh-HIF2α_v_s_sh-LacZ
Genes (330): HMCN1, ATXN1, SLC16A9, ENTPD1, FAM135A, GOLGA8N, FER, GFRA1, TJP1, GPR160, ESRRG, CFL2, PHKA1, PLCB4, KCNJ16, DDHD2, NCOA7, KDM4C, NOL10, MST1, BCAT1, ST3GAL3, MYL9, IFI6, MIER2, ADAMTS15, DUSP10, IFI44L, PDXK, HHAT, USP54, NUP153, RNF14, CFAP44, ELF2, GALNT7, SOWAHD, PSEN1, USP40, GPR135, HERC6, SIPA1L1, TLL2, SEC22C, OGA, ERBIN, RNPS1, RASAL2, EIF2AK2, DTX2, SERPINH1, ANKHD1, CNOT3, TMEM120B, FGFR2, VPS13B, ZNF566, HERC5, TCF7L2, SRP54, MMUT, CALD1, ERAP1, ZC3H14, RGS5, EPSTI1, RNF38, ABTB3, RSAD2, SYNCRIP, LRRC20, ARFIP1, DDX60L, CPZ, PCSK9, TENM4, PLA1A, NOP9, MGAT1, NPIPA3, LETMD1, SLC25A13, ERI3, KDM3A, HSPG2, BNC2, CLASP2, GOLGB1, IQCE, SNX19, EBI3, ADGRF1, ARL6, ABI1, TANGO2, ILF3, SAA1, PARD3, PIK3AP1, TMEM117, OSBPL9, SIK3, TBC1D32, TBC1D8B, TRIP12, ARHGAP24, L3MBTL3, ARHGAP12, AMOT, PYCR1, PKHD1, F8, ADAMTS12, CNN1, TSEN34, AMN1, KIRREL3, TBC1D7, SLC25A29, ZSCAN31, TRIM66, PHLDB1, CD163L1, C4BPA, UQCC1, ADARB1, CYLD, ZBED1, PTPRE, PMS1, RNF217, SLC1A5, ATP7B, FLYWCH1, PIGG, GTF2IRD2, NABP1, CCL2, DEDD, SLC35D2, TUFT1, TMEM138, HFE, RGPD6, ADAM17, RASSF4, XPO4, FAM20B, LZTS3, CLIP4, LSM12, RANGAP1, MAP4K4, BFSP1, BAG6, TNC, SPINT1, PPM1A, TAOK1, CRLS1, FOXA2, ISG15, ZKSCAN8, RBM47, NPIPB9, LIG1, MBNL1, SGMS2, ZSCAN12, FBRS, ATP2C1, RPN2, ODF2, GPATCH8, WNT2B, MATN2, ASAP3, ENTPD6, ATXN7L1, NAIP, MAGEC2, MISO1, TNFAIP3, ITPR2, LENG8, CILP, TNFRSF9, HYCC2, NLRP1, IQCK, TFDP2, PPFIBP1, DAB2IP, MADD, PRKCE, PIK3R1, CEP85L, CEMIP2, HMGCS1, FIP1L1, CPLANE1, IL4R, SSC4D, PPP2R5C, HDAC7, ZNF140, ZNF462, CCHCR1, REST, PTPN2, WDR1, MORF4L2, LPIN3, TPM1, PDE1C, MIF4GD, PTGFR, PARN, DAG1, ZMYND8, PSD3, TENM2, OAS2, TNS3, GLIPR2, UTY, PISD, HDAC9, RHOQ, DDR1, NRCAM, ZMYND11, QTMAN, LRRC37A2, RGPD5, LPP, TGFB2, LIFR, CRPPA, HOXB2, TANK, PPM1H, HIPK1, NLGN4Y, ANAPC10, L1CAM, ANKMY1, STK4, ZNF83, TBKBP1, TTC23, GUCY1A1, IGFN1, PPP1R12A, ZZZ3, CRIM1, COL4A5, MID1, RPS6KA3, PIK3CD, PHETA1, THRB, SMYD3, PIK3IP1, BDNF, GPR176, PARD3B, CYTH2, PDE4B, MIER1, ATM, LRRFIP1, ANKRD36B, ETF1, RUMY1, GMEB2, CACNA2D1, CXCL5, FBXW8, ADGRG1, TRPC4AP, ADAMTS5, PLAGL1, AOPEP, ZNF706, INHBA, MAST4, TCOF1, KDM6A, CARD8, CDC42EP3, SDC2, LARP4, UBE2V1, EFEMP1, MACF1, MAPK14, DNAJC6, FOCAD, DCLK1, CUL9, UBAC2, CCDC80, GPRASP2, RCAN1, LRRC37A, CASD1, C19orf25, BLOC1S2, AHI1, LIMA1, NLRC5, GPCPD1, PLEKHB2, NPR3, KLF8, PAPPA, PHF8, PDCD1LG2, ATF7IP, THBS1, CYRIB, CCDC25, ZNF266, UVRAG, MAPK7, SYNRG, CNTN6, PGAP2, PDE4DIP

Column: 13046_2023_2940_MOESM2_ESM.xlsx-Table_S2-Unnamed_4
Genes (347): DAB2IP, GAL3ST1, KCNMA1, APOL1, KIF16B, TRMU, EXOSC10, PITPNM2, MTRES1, TRIM26, RNF146, UQCRC2, ACTR8, CRPPA, SMG6, METTL8, ARFGAP2, HERC2, LPCAT1, MOB3A, TBCD, PRKRA, FAM149A, ACSF3, KRIT1, PALM2AKAP2, GRAMD1C, STXBP4, SEMA4D, MAPK14, ARHGEF3, TGM2, PHF12, TANGO2, LRRC37A2, SHC1, SCN9A, FIBCD1, TNS1, ABI2, ZBTB38, KLHL2, DDHD1, KDM4C, ZFP30, SMC4, TCAF1, SEMA4B, NSD2, CALU, ARL13B, MIOS, POLQ, FRYL, CELF1, ARL6, KMT5B, DLG1, NUP85, ODF2, RUFY3, C11orf86, NOP9, CCND1, GATD1, ARRDC3, CNTNAP3, SEC14L6, TIPARP, SHF, ZGRF1, ABLIM1, ZNF384, KIF24, HP1BP3, MTR, FANCI, TPCN2, LIG1, SYTL3, MSL2, CTNNA1, ANGPTL4, MAPK6, METTL17, WDR19, KIFC1, ADORA1, SLCO4A1, SYNCRIP, MBNL1, PMS1, PEX5L, UCHL5, METTL3, SEMA5B, PIP4K2A, TRAPPC10, RGPD6, CHD3, FGFR1, SLC6A6, NPIPA2, SCMH1, MYRF, PRDM8, UBXN2A, ERRFI1, MIER1, UTY, THOC7, POGZ, TPX2, UTRN, TASOR2, SLC7A5, UVRAG, TRMT2B, GABPB1, BICD1, ECE1, SANBR, PRMT2, ACKR3, ABCA2, LENG8, FAM13B, ECPAS, ENDOV, NBN, PARD3, PLK4, H2BC5, IGSF3, DDIT4, SEC22C, PRC1, CLCN3, PHF19, MYH13, WDR27, FBRS, HERC1, JCAD, TEPSIN, KANSL1L, TTLL4, HNRNPR, CLASP2, DDR1, CARD8, CDCA3, STK24, SLC10A3, ERCC6L2, GATAD2A, PTBP3, CCDC14, POLR2H, C1QL1, PAQR5, CEP55, NEK6, NFX1, C2CD3, ACLY, UTP20, CTBP2, FER, IL7, BRF1, BBS9, FAM107B, CD109, RBM5, ANKRD28, ABCD3, SCN1B, ZEB1, MLLT6, CFAP20DC, AHCYL1, USP53, SH3BP2, CLOCK, STARD7, TGFA, APCDD1L, ZNF436, TMEM164, CIC, AP4B1, SLC2A1, ZNF395, CREB1, UBE3A, ZHX2, SHMT2, TNPO3, DHODH, KMO, NPIPA7, PRIM2, PTER, SLC35E2B, LTAP1, NOG, SORBS1, ZNF227, SPIDR, GCFC2, SCFD1, PRKACA, DDAH1, AKAP12, R3HDM2, GMEB1, IFT172, MYO19, HPCAL1, ANKRD36B, SYNRG, PTGES3, PXN, MRTFA, NUP50, CRLS1, STK10, MAEA, LMNA, CNOT7, MAN1A1, BMAL2, EPAS1, KNTC1, TCF7L2, NUP42, FAM131C, WDR4, SMAD7, SNX7, HMGXB4, MMS19, NBEAL2, PPP3CB, EXOC6, RPS27A, IGFBP3, H1-3, ARHGAP11A, MAP4K4, CA12, GPANK1, VEGFA, POP1, MTFR2, GLYR1, NCAPG2, ITPR1, UGGT1, IL1R2, ANKS3, INPP5F, NDRG1, CCDC74A, HUWE1, FASTK, UIMC1, ADGRG2, PDPR, NT5E, LRRC37A, PACS2, ABCB8, MAP4, TSC1, ZNF566, HNRNPC, IVD, CDK5RAP2, KHDRBS3, ITGB1, SMC2, IRS2, RBMS3, CEP63, ENTPD6, DNMT1, GPHN, SKA3, CABIN1, TMUB2, SEMA6A, DIDO1, SSX2IP, SPNS2, BAG6, UTP25, SBF1, CEP78, ADGRG1, ZDHHC16, CAMKK2, MED15, MID1, ATAD1, NETO2, SIRPB1, ZMYND8, RFC3, SYNPO, SLC29A1, POLE, PLEKHA1, RIF1, NCOA7, YWHAZ, IL4R, UBAC2, EGF, USP36, MITF, TMEM39B, CNTNAP3B, TSEN34, SLC7A7, TMEM161B, CAPN15, RACGAP1, MGST1, SMPDL3A, ANKHD1, ZNF45, ENTPD1, TBC1D3K, GRPR, PIP4K2B, RUMY2, ELP6, PARG, TRIB3, CAST, MICALL1, CCDC138, EIF4E3, CSNK1G2, PTGS1

Column: 13046_2023_2940_MOESM2_ESM.xlsx-Table_S7-Unnamed_0
Genes (697): ATOH8, CCDC87, VCP, DRC8, CDCA3, BDKRB2, SMARCA2, SOAT2, PLPPR5, IL1R1, HOXA7, COL17A1, ZFY, KIAA0825, CASTOR2, TOMM5, GRIN2B, MPDU1, TP53I3, SPTBN5, CSRP3, TLL2, CORO1A, ANK1, HCN2, EFHB, SLC25A53, PGCKA1, THEM6, COX20, MID1, FRMD4B, TMEM250, PLXNA4, SAMD1, LBP, ZMPSTE24, GABRA3, LRRC39, NUDT2, BSN, PIF1, GNRH2, HAS3, CDKL5, WDR77, FXYD2, BRSK2, ADGRB3, C1orf56, EIF4E3, TMCO4, UGT2B7, SCFD2, CD101, CHAC2, CRB3, C8G, EPHB2, KIAA1549, BOLA3, LRRC73, RIN1, XXYLT1, LCK, BGN, NEFL, KCNJ16, MDH1B, SLC25A44, CRYZ, VAV3, SLC2A4, CENPF, NOC2L, VWA1, SSX2IP, STS, ZNF488, DCLK1, LARS2, FOCAD, CDC20, CMKLR1, EME2, B3GALT1, TEX261, THAP8, ARPC4, MAGEB17, RPS6KA4, RHOB, SAP30, ZNF362, CCDC32, UCP3, PDCL3, CAPN3, YY2, CFAP47, GSTP1, H2AX, KNL1, MKI67, FOXP3, TP53I11, PCSK5, CLDN2, GLYCTK, SLC2A9, ANKRD18A, SF3B3, POLE4, NOTCH3, MAGEA12, TAF9B, TSPAN12, SP140, ETV1, GLIS1, SIPA1L2, TM4SF18, PAX5, PCDHGB6, PER3, F2RL1, SLC17A3, DISP2, NOS1AP, SBSN, MAN1C1, CRPPA, GAL3ST1, ADAMTS3, BCO1, ALDH1A3, ALDH16A1, NR2E3, EGR1, DUSP23, MYORG, TUBGCP5, CRACR2B, TUSC1, KANK1, POLR3G, IMPA2, ENPEP, SALL2, TMEM213, CPOX, SYT16, APOL1, AHRR, TCN1, ATP5PB, YPEL3, ID1, STAG1, HLF, QPRT, MATN1, TBC1D30, CACNA1C, ZNF688, BORCS8, DUSP9, SULF2, MMP7, MAMDC4, BNC1, HPGD, RAB7B, LANCL2, ST8SIA5, B3GALT6, MANEAL, LOC102723996, GUCY1A1, PLEKHG4, PPARGC1A, FOXM1, SOSTDC1, PLEKHG4B, CCDC121, NOX5, ID4, AP5S1, WDR4, CNKSR1, KRT222, DOK7, HSPH1, B3GALT5, CACNA1H, PAH, UBE2D4, HNF1B, SIGMAR1, BRINP1, UBXN11, SAMD5, PRDM6, CDCA8, TNFAIP6, SLC45A2, SLC25A18, EDN2, POU3F3, CYP7B1, ZWINT, ZNF124, GUCY1A2, ADAMTS15, HGH1, RBM23, NCLN, FBLN7, HDX, NRXN3, MAN1A2, CDH4, TEX19, ALMS1, FGFR3, HSP90AA1, PLA2G4A, FSIP1, GPR146, BCL2L15, KPNA2, LARGE1, FOXRED2, RASL11A, SPEF1, SLC12A9, CSAG1, C5orf46, CNR1, SLC17A1, DNAAF4, THEMIS2, SYT8, UGT2B4, SLC25A20, IRX5, SMC2, CCR6, OLFML3, CIART, RGS2, DCAF4L1, SCG2, NDUFB6, KIF20A, DMAP1, FAM174B, ZMAT1, ZC2HC1B, TMEM89, AFP, ABI3, MVB12B, GAB3, BIRC3, BMI1, BAG1, SESN3, NME1, GPR156, TFRC, PGBD2, FAM81A, MMACHC, CFAP184, MEGF6, AMBP, PMVK, TSPAN15, ZNF511, PIK3R3, NR1H4, LRRCC1, MOB3B, FUT7, ACTG2, ALYREF, CYP27C1, GLDC, PI4KA, ABCA12, KIF24, NDC1, ANKRD33B, ANKRD6, TCTA, SMU1, FAM78B, HSPA8, FAIM, BRINP2, TMT1A, TSPAN10, CABYR, SEC11C, KCNIP3, RAB3A, THY1, ZNF326, GTF3C6, MEIS1, DNAJA1, DGKG, KDM8, PRKAR2B, DLGAP1, ANP32E, SLC3A1, TNK1, USP13, OIP5, ZNF878, EXTL2, CHL1, PLD5, SIGLEC15, SAPCD2, RDH10, RTL3, VILL, MYLK2, TMEM9B, SPC25, PIK3R1, PPM1L, LLGL2, PALM3, UNC13B, HOOK1, NIM1K, RRM2, SMAD9, DIRAS2, SLPI, ZNG1A, CFAP206, GABPB2, FGD5, C3, TFF1, ARHGEF39, CXCR4, RUNX1T1, CDKN2C, DLX2, IGFBP4, TPK1, HSPE1, SYNC, PDE3A, SACK1D, FZD1, TRABD2B, ADGRE1, ANLN, ST6GAL2, DHX9, ARHGEF38, PCDH7, TEDC1, MERTK, CLTA, CHMP6, SLC4A4, IL1RAPL2, GRAMD1B, TMSB15A, C1QTNF2, SEMA3E, PBDC1, VSTM4, KIAA0040, CHRM3, SLC14A1, ALG1, MAGEA6, RBM47, RP1L1, STOML1, ESPL1, IGFBP1, NDN, ST8SIA4, SEMA6A, BST2, SOX2, TRIM67, PSMB2, RBM45, FOS, MROH2A, GRIN2A, PEG10, DYNLL1, RPP25L, SLCO4C1, UBAP2, CDC42BPG, COL14A1, AMACR, ZNF165, PRSS35, SCIN, DOK3, SORCS3, CLIC2, DNAJB5, ARMC6, VMA12, HMGN2, DCTN3, RNFT1, ACP5, KRT78, COMMD4, GCNT2, BRI3BP, RSPH4A, POU3F2, ARHGAP33, CYP2S1, SSTR1, RABEP2, MFSD1, RUNX3, GAS2L1, CHST12, HECW1, BORCS7, DTWD2, MYLK4, NTRK3, CLN6, SULF1, ACP2, FERMT2, PTGER2, ZNF585B, COL5A2, PAX9, CLCN5, SAMD15, KCTD12, GRPR, GUCA1C, LRRC37A3, TM4SF4, MAOB, LRP2BP, PSD4, AR, CCNF, NUP188, HSPA4L, PLEKHN1, ACOT11, NRL, TMEM87A, PRADC1, ACVR1C, BRCC3, PTPRD, PTGS2, MNS1, DRC3, KLHL4, LIMCH1, INSYN2B, LSP1, PRR19, TPPP, MYO5C, PLK1, PCDH20, ZNF257, KIF23, MELK, ATAD3A, PRKAR1B, NLGN1, TENT5C, IGFN1, CHRNA5, SAMD11, MAGEC2, ITGB8, SVBP, FOXD4, PODNL1, CCDC171, LY6K, FAH, S100A3, CRTAM, NEURL1B, TLL1, ATXN7L2, WT1, PHYHIPL, CYTIP, NME4, TMEM273, NEBL, FRMPD3, GIPC2, ZSCAN5A, POP5, LZTS1, CDH11, RPIA, FAM110B, DEPDC1, DARS2, MAGEA3, ROR1, COMMD9, SLC26A2, MRPL20, RMDN2, KLHL13, SGK2, APC2, ARHGAP6, LIPT2, STAT1, KLHDC7A, NFIA, HABP2, GATM, UBTF, SLC2A5, COBLL1, PDE3B, JAK2, SLC25A21, LAD1, MAP3K6, NECTIN1, AKAP5, ASPM, FUS, ICMT, CFAP210, PAGR1, AJM1, SALL1, ZNF287, DPYS, MGAT5B, AP1M2, SRM, TOE1, ELFN1, TMEM37, TRERF1, ASB9, PTGDS, EIF5, CDK14, PPP1R1A, B4GALNT1, TENM1, RPP40, SLC4A8, ST8SIA2, MCRIP1, CDH6, SORBS2, TRMT9B, ABCD3, EXOSC3, JCAD, NOL6, JADE2, PRKAR2A, DLGAP5, GUCY1B1, KRT3, SEMA6D, PPFIA2, FRRS1, GPR3, ICOSLG, RAET1E, FERMT1, SNX29, CP, CXCL14, HRCT1, SPTB, CLEC2B, KLRG1, TNFRSF19, ALG14, CYP1A1, CHST1, FUBP1, ATAD3B, S100A1, FAM194C, DAGLA, ADAT3, VANGL1, LINGO2, ATP6V0E2, EEIG2, GDAP1, GPRC5C, LRRN4, SLC25A10, PRR22, PDSS1, KCNK2, FAM222A, CFAP52, CHST2, CCNB3, CCDC198, RNFT2, HHIPL2, FPR1, PLPP4, ACE2, KLHL14, AK5, A4GALT, MBL2, CD226, RCBTB2, TFR2, ARMC5, SLFN12L, S100A2, ROR2, CATSPER2, BACE1, KNSTRN, KPTN, BEST3, MYO3A, HSH2D, ATP6V0D1, GNG2, ANKS1B, KLKB1, LGR5, BCL2, ITIH2, ID2, SLC39A10, PDE5A, CYP2E1, MAP2K6, ATP6V0A4, SHROOM2, UGT1A8, SLC26A1, OAZ3, TCHH, ANKRD7, NEB, ZNF300, CDK6, ZC3H4, AGO1, FAM151B, DYNC1I1, PER2, SNRNP25, BOP1, PDK2, ACMSD, RHOBTB2, GNGT2, POMK, SMAD6, E2F8, GMNC, LRRC61, IL18RAP, ESRRG, CYP1B1, ITIH5, CENPI, CLSPN, RAB27B, TNR

Column: 13046_2023_2940_MOESM2_ESM.xlsx-Table_S7-Unnamed_5
Genes (987): B4GALNT2, INHA, FLRT1, CEBPG, ZNF550, AQP4, GRIN2D, TVP23C, TUBE1, ZSCAN18, IL21R, CNBD2, MXD1, BTG4, TMCC3, ANKRD1, PPL, SESN2, ING4, PID1, ADAM23, ARHGEF37, IL12A, AMT, SPNS3, ALOX5AP, TRIM74, MCF2L2, KLRC2, LONP1, NR3C2, SRGN, SLC22A15, SLC39A14, KNDC1, DES, ADAMTS14, IGDCC4, CXCL3, PANX2, APOBEC3D, TLCD5, ATP8B1, PDZRN3, SLC7A11, PPP1R15A, RBMS2, HMGA1, NOP53, DAW1, NHSL1, GADD45B, MT1F, PLSCR4, CALCB, ZNF277, NECAB2, F2RL3, PLAT, ZNF415, MATN3, TNFRSF9, PLXNA2, FRAT1, LIPG, C11orf71, PTX3, HTR1D, SLC15A3, CLSTN2, LDAF1, TEKT1, RPS6KA2, ANXA3, CPVL, SLC7A5, MMP9, ARHGAP9, FRY, OGFRL1, TMEM156, IL7R, PLAU, PCDHB9, ERCC2, DTNA, CLDN1, XYLT1, P2RX5, TMC8, SCN5A, TPTEP2-CSNK1E, KRT83, VDR, OPLAH, DENND1C, ACAP1, SCN4B, ZNF419, BCHE, RHBDL1, EGFL7, PPM1K, H1-10, GUCA1B, CATSPERG, FES, ZBED8, MILR1, SAXO4, SH2D1B, THBS4, GLP2R, ARID5A, CXorf38, DHRS3, ASGR1, LAMB3, TRIB3, PTGES, WNK4, TGFB2, LPO, LIF, UPB1, IL2RG, PRRX1, PLBD1, DGKD, LMBR1L, XAF1, ELANE, FGFBP3, FMNL1, MBNL3, BTBD16, CPED1, TNFSF10, PCK2, BCAT1, KLF4, CSRNP3, TM4SF19, N4BP2L1, WARS1, DNAH5, EVI2A, ASPNAT, YARS1, KLRC1, PTPRO, COL12A1, MXI1, PVR, JMY, ROBO3, LIMS2, CLIC5, STAT5A, CFAP69, ZNF773, ACTN2, FHL1, MOCOS, KCND1, ERRFI1, HES7, TMEM71, PRG2, LAMC2, SP6, FCAMR, SOBP, TLR2, H2BC15, PDCD1LG2, VN1R1, CBR4, OSM, GDAP1L1, ADSS1, CD55, PLAC1, SOX13, RAB39B, FLT1, STRA6, SCARF2, RIPOR2, CNTD1, SLC1A4, PTPRH, GALNT15, TMEM130, JUNB, BLVRB, ASIC4, IL6, GIMAP2, GPR176, MTHFD2, SPX, VSIG8, OAF, ELF3, C20orf203, HSPB6, IP6K3, DHX58, C1orf115, SCN2A, TGM2, AMPH, CBARP, SOCS2, SEMA5A, NT5E, CRYM, NTN4, AIFM3, CYP2R1, ZNF581, CLYBL, MAST1, HPS1, CCDC154, TIGD3, ZNF665, NRCAM, TSNARE1, CNTN1, SLCO2B1, ITGB4, PGPEP1, DDIT3, FRMD6, IZUMO4, RNF152, AOC2, PCSK9, FYN, RND3, MME, STMN3, JPH2, CLIP4, TAS2R3, CACNB4, ENTREP1, NOXA1, PDE2A, SRPX2, MAPK10, UFSP1, ADGRE2, PLXDC2, ATP2A1, PROB1, TRIM9, NPIPB9, CARS1, SCD, MTHFD2L, QPCTL, MYEOV, IL20RB, FUT1, ZNF667, MTUS1, MMS19, MTHFD1L, GGN, INHBE, E2F7, PDP1, BBC3, LRATD2, LY96, PLCB4, POU6F1, PLCL2, PIANP, CBS, ATF3, GPR65, EPSTI1, PLA2G4C, ARMH1, PIPOX, TBC1D8, MB, CCDC62, TCAP, SYCP2L, PDE4A, ITGA2, MTURN, INHBA, GDF15, KRT80, JRKL, SDCBP2, UPP1, CD33, SLFN5, TSPOAP1, COL13A1, OGT, RCOR2, JDP2, SNORC, CD96, ENO2, ZFYVE27, ELL2, UBE2L6, SLC26A7, CYBRD1, PNPLA3, SLC9A2, HOXB9, RSPH14, CARD9, PDE11A, CDK18, GALNT6, SPRED3, CHMP1B, KYAT1, SYT2, KRT34, WIPI1, NR5A2, FANK1, VASH2, LARP6, GPRC5A, KDM7A, CXCL2, ST6GAL1, LOC105373989, MEF2D, KIAA0408, NKPD1, GRAP2, DUSP1, ANXA8L1, CCBE1, MAEL, CCL20, ZNF610, ZNF140, PELI2, NLRP12, LONRF3, MBNL2, C1orf21, GID4, CDH17, POSTN, AOAH, CEBPB, TMEM178A, TCEA2, BEAN1, XBP1, PPP1R3B, SAA1, FAM241A, MYO18B, VWDE, PKIB, FGG, PCDH10, TXNRD1, CLDND2, SLC29A2, THAP2, AFF2, GSAP, GDPD1, DOCK6, PDGFRL, CACNG8, TMEM154, ANKZF1, ADGRA2, MT1E, VWCE, ACRBP, CPNE5, SERPINB9, PDZK1IP1, SLC1A3, MYZAP, GLRX, KRT4, KCNK1, SYTL1, PCDH18, PDGFB, SIRPD, ABHD4, C1orf54, ELMO1, RNF144B, SHMT2, SPEG, SLC4A7, RBFOX3, PACRG, CST7, CCDC125, ALOXE3, TCP11L2, CKB, ACSS1, HAPLN2, LPAR2, CCN1, GK, TPST2, CTH, SPANXN1, FBXO39, TFAP2E, GRIN3B, DNAJC12, PI4K2A, TMTC1, AKAP12, SDHAF4, DLC1, RNF125, WDR72, BACH2, FN1, TTYH2, MT1X, UBE2V1, NUAK2, ABCA7, GOLGA8N, EBF4, ABCB4, MPP7, DOCK3, NGEF, EHD2, TMEM47, CXCL1, BCL6, CEACAM19, KRT16, LDB2, NOXRED1, LGMN, QPCT, IL1RAP, KIF5C, LIPC, SEMA6B, SLC2A3, GFRA1, CYSTM1, KLHL35, HDAC5, MID1IP1, LDOC1, LRRC70, SLC25A28, CALHM3, KCNJ1, PRSS53, PRSS12, GPR162, CLEC4A, SACK1F, ENTPD4, SEC31B, RTN4R, TRAPPC6A, LEMD1, MKX, EPAS1, ACTBL2, NLGN3, STK32B, SLC25A27, SH2D2A, ISYNA1, MMP1, COL4A4, RBAK-RBAKDN, EPG5, SYNGR1, ETS1, ECSCR, PPIL6, PTGR1, GCNA, C1QTNF12, AARS1, PSAT1, LOC400499, MATN2, GLYATL2, SLC68A1, GPT2, FSTL3, AJUBA, PALM2AKAP2, AKR1C2, EXD3, TRIM25, NLRP1, GALNT12, LOC102724428, ANK2, SLC38A1, AFAP1, PXDN, SGCG, CD274, SLC25A37, ARK2C, CDA, HPCA, RBM20, SERPINE1, UGCG, H2AJ, FSTL5, TRIM54, PTGS1, LXN, ZNF22, RWDD2A, ARHGDIB, KCNT2, H1-0, WDFY2, HAPLN3, MORN4, TMEM31, GRIP1, ALS2CL, MASP1, SLC25A36, PDGFRB, IRF1, NFATC2, LRP1B, PIGL, FXYD6, SPACDR, ASNS, ST3GAL6, JAG2, P2RX1, TRIML2, PLIN4, HSPA5, NDST1, SLC37A1, CHAC1, PROSER2, L1CAM, TLR9, PSPH, ARHGAP15, MT2A, NFE2L3, PTPRB, LCP1, TMEM120B, PLVAP, CLCNKB, ADM2, MAP3K15, XKR5, TSLP, ACSF2, CLDN9, PLEKHG1, ZNF880, NGFR, ZNF829, TMEM59L, DDIT4, NTNG2, RTP4, ZNF620, HERPUD1, STEAP2, NEDD9, CELSR3, ARHGAP30, PRKN, CORO6, SYCE2, VSIR, RSL24D1, ATP1A2, FNDC4, STC2, ENOX1, CCDC33, RETREG1, RASD2, MSC, PPP1R13L, MAPK8IP3, LURAP1L, OSCAR, ACAD11, YPEL2, DNHD1, NAT14, IL1B, G0S2, LBH, LOC728392, DLG2, B4GALNT3, BMAL1, FCGR2A, SOX30, PLCG2, CLGN, ENDOU, PDE1C, EML2, NANOS1, SLC8A1, KLHDC1, CADM4, OCIAD2, ZFP2, AMOTL2, KIZ, KLC3, CTSS, RASAL1, BCKDHA, DSE, PGM5, ZNF568, LRIG1, IGIP, CTNNA3, ASIC1, ULBP1, CASP4, C17orf107, SLC1A5, FAM228A, KCNE2, DACT1, AARD, SGPP2, CHFR, HID1, GSDMB, KRT86, ROBO4, CLTCL1, PHYHIP, RASGEF1B, PLAUR, HSD11B1, PTN, DEPP1, SPMAP2, PYROXD2, INSC, TUBAL3, MCF2L, ST6GALNAC2, RNASE4, ZNF345, SLC38A2, SMIM17, SEL1L3, PPARD, NR0B1, PTGR2, ROBO2, NEUROG2, CIITA, ZNF486, TSHZ2, PRUNE2, PTPRR, PRR16, ANKRD2, GYPC, RGS7, MAP3K7CL, TMEM229B, CERS4, ADPRM, TMEM26, XDH, NAALADL1, KREMEN2, SAA2, PCSK4, FERMT3, NLRP3, CFAP144, SEMA7A, NOG, NFATC1, ZNF233, ZNF471, IGSF23, KLHL24, OSBP2, C17orf67, CPA4, PLB1, ADORA2B, APOBEC3G, STAP1, SLC7A2, TRPC4, ASPHD2, TINAGL1, NRP2, GADD45A, DDR2, ATP6V0D2, DTX4, ZFP36L1, SPATA31H1, CLDN16, ITPKA, CXCL8, UST, DCSTAMP, CHST11, SEC14L2, EYA2, DLX4, MFNG, SLC16A7, LETMD1, APOL3, IL11, GAD1, NRARP, PNCK, CEACAM16, ANKLE1, POU2F2, BTBD8, C19orf18, ADGRB2, PCDH1, FABP6, AQP1, SEMA3B, NRN1L, POU5F1B, GABRR2, GJB2, PKP2, BAG6, EID2B, MAP2, HIC1, ZFC3H1, HMGCLL1, NTN1, NATD1, SEC14L4, N4BP3, CCN2, HHIPL1, ACKR3, TMEM187, FBXL20, PIEZO2, ERICH2, UNC13D, BCL2A1, SLC9A7, ZNF585A, RAB3D, RBKS, BCL2L1, SLC3A2, SHC4, RBCK1, NPIPB15, NME5, UNC13A, INAVA, KRT7, ITGA6, LAPTM5, STX1B, HKDC1, C17orf100, SMCO2, PSG1, GLRB, NABP1, AICDA, AOX1, OTOGL, CCNB1IP1, PI16, PIM1, ZNF528, DENND2A, UBE2H, FRMPD4, NDRG1, USP53, UNC5D, SUN3, LRRC17, P2RX7, TEAD2, RNF112, APBB2, ARHGAP18, STEAP1, BTAF1, MED12L, CDC42EP3, NUPR1, LRFN5, GSTO2, RRAD, PRKG2, ZNF470, LMO1, NCF2, BAIAP2L2, HDAC9, SAT1, TAS2R5, CES3, TIE1, GPC2, FCRLA, AREG, NUDT13, NTM, ARG2, GALNT3, TUB, FGF1, ADAMTSL4, ACBD4, LRG1, EIF4EBP1, OVGP1, PPFIBP1, ARHGEF2, TNFSF15, TMEFF1, PLIN1, PSD2, STYK1, PIP5KL1, TMEM225B, CCM2L, PIK3R6, TNIP3, MEI1, ANKDD1A, PIWIL2, BEST1, APOE, UNC5B, CHRM4, BFSP1, KIF21B, PODXL, ODAD2, GOLT1A, ZNF883, FADS3, TMEM91, PPM1M, RYR2, LARS1, ITGA11, PMEL, PAWR, TBC1D2, KLF9, BTG1, COXFA4L3, CASTOR1, PYGM, SPANXD, PDLIM1, MYOZ3, MAGEC3, MMP24, YPEL1, AOC3, MMP10, ZNF385C, NALCN, RAPGEF4, SH3PXD2B, MKNK2, ABCB1, PNRC1, GPA33, KIF25, RASGRP1, PRKCG, CASP1, ADAM11, ITGA2B, LOXL4, PDZD2, FLNB, EVI2B, MYOF, TMEM86A, FOXO4, FOXO1, HBEGF, FRAT2, AGAP2, GAP43, SLITRK5, BLTP3A, SNX33, PSG3, ZFHX2, PEAR1, CXCL5, ABCC9, SSPN, CCDC3, EFEMP1, USP49, AK8, EFHC1, NPIPB6, GMFG, SYNE4, SLN, PAPPA2, PYCR1, CFAP96, BNIPL, PMAIP1, ATF4, ADAMTS18, SH3GL3, HCN4, CST2, KYNU, ISLR, GNB3, GIPR, DENND3, REM2, KRT81, CFAP58, ALPK3, WDR5B, SPOCK3, TUFT1, ASS1, RHEBL1, NRXN2, OLAH, ZNF418, LAMA2, ADAMTS6, TXNIP, P2RX4, RCAN1, TMC6, ATRNL1, ZNF83
